Gene lists read by software from the paper's tables and supplementary files (Rummagene). Names were converted to human gene symbols, whatever the organism studied; row order is not kept.

Genes (9): CD69, ENTPD1, KLRG1, TIGIT, KLRC1, NCR3, NCAM1, KLRD1, CD226
Column: sciadv.adn0881_sm.pdf-0-Surface_receptor

Paper: PMC11244547
